Paper: PMC5438653
Source: Rummagene, which extracts columns of genes from supplementary tables. Genes are given as human symbols even where the study used another organism, and not in the table's order.

Column: oncotarget-08-28328.nxml--Gene
Caption: The proteomic workflow adopted is illustrated in Supplementary Figure 1. The **2**  Differentially expressed proteins of ‘TRG 1-2′ group related to rectal cancer (RC) in comparison with those of either ‘TRG 3′ or ‘TRG 4′ groupsMVPIMMTTAPBP, PDIA3CCT2PPIALMNAANXA4SLC25A24ADH1AMYL9ATP5A1FGBACTBSERPINB9SERPINB5TPM1CATTALDO1PRDX4CTSDTFATP5BTUBBALBPOTEIPSMD14TAGLN
Genes (26): SLC25A24, MVP, ADH1A, TAGLN, MYL9, LMNA, TPM1, FGB, ACTB, CAT, PPIA, IMMT, PRDX4, PSMD14, ATP5F1A, ANXA4, CTSD, SERPINB9, TALDO1, CCT2, POTEI, TUBB, TF, ALB, SERPINB5, ATP5F1B
